Gene lists read by software from the paper's tables and supplementary files (Rummagene). Names were converted to human gene symbols, whatever the organism studied; row order is not kept.

Genes (10): ADAMTS13, MMP13, MMP14, MMP15, MMP16, MMP2, MMP3, MMP7, MMP8, MMP9
Column: v1.xml-Table_1-Protease

Paper: PMC2661756
